Source: Rummagene, which extracts columns of genes from supplementary tables. Genes are given as human symbols even where the study used another organism, and not in the table's order.

Genes (7): CTNNB1 ENO1 ACTB GPI ALDOA PGK1 HK2
Column: CPR-56-e13344-s001.docx-0-Primer_set_1
Caption: of circRNA, mRNA samples were described before, 14 and primers are shown in Table **S1**  Table S1. Primer sets used for qPCR, RT‐PCR, and RIP Table S2. Oligonucleotide sets used for constructs and short hairpin RNAs Table S3. Screening for proteins and target genes (Figure 3A and 4F) Figure S1. Expression profiles of circ‐CTNNB1. (A) Real‐time qRT‐PCR indicating the distribution of GAPDH, U1, and circ‐CTNNB1 in the cytoplasm and nuclear fractions of 143B and MG‐63 cells. (B) Real‐time qRT‐PCR analysis verified the effective overexpression in 143B and MG‐63 cells stably transfected with circ‐Mock, circ‐CTNNB1, sh‐Scb, or sh‐circ‐CTNNB1 #1, #2. (C) Real‐time qRT‐PCR assay indicating the levels of CTNNB1 in 143B and MG‐63 cells with overexpression or knockdown of circ‐CTNNB1. (Data were mean ± SEM of three experiments. Student's t‐test and ANOVA analysed the difference in B, C. *P < 0.05 vs. circ‐Mock, sh‐Scb). Figure S2. circ‐CTNNB1 promotes aerobic glycolysis in OS. (A, B) Seahorse tracing curves (A) ECAR and OCR (B) of 143B cells stably transfected with circ‐Mock and circ‐CTNNB1, and those treated with glucose (10 mM), oligomycin (2 μM), or 2‐deoxyglucose (2‐DG, 50 mM) at indicated points. (C–E) The glucose uptake (C), lactate production (D), and ATP levels (E) in 143B and MG‐63 cells stably transfected with circ‐Mock, circ‐CTNNB1 and those treated with 2‐DG (10 mM) for 48 h. Representative images (left panel) and quantification (right panel) of colony formation (F) and matrigel invasion (G) assay indicating the growth and invasion of 143B cells stably transfected with mock or circ‐CTNNB1 and those treated with 2‐DG (10 mM) for 48 h. (H) In vivo imaging (left panel), counts of lung metastasis (right panel), and immunohistochemical staining of Ki‐67 and CD31 within lung metastasis tumours of nude mice treated with tail vein injection of 143B cells stably transfected with circ‐Mock or circ‐CTNNB1 and those treated with daily oral gavage of 2‐DG (1 g·kg − 1, n = 5 for each group). (Data were mean ± SEM of three experiments. Student's t‐test and ANOVA analysed the difference in A–H. *p < 0.05 vs. circ‐Mock). Figure S3. RBM15 is overexpressed in OS. (A) Relative RBM15 levels in OS compared with normal tissues in GSE87624. (B, C) Western blot (B, n = 5) and Real‐time qRT‐PCR assay (C, n = 20) showing the relative levels of RBM15 in the adjacent normal tissue (N) and tumour tissues (T) of OS. (D, E) Western blot assay (D) and real‐time qRT‐PCR (E) assay revealing the mRNA and protein levels of RBM15 in 143B and MG‐63 cells stably transfected with circ‐Mock, circ‐CTNNB1, sh‐Scb, or sh‐circ‐CTNNB1 #1, #2. (Data were mean ± SEM of three experiments. Student's t‐test and ANOVA compared the difference in A, B, D. *p < 0.05, **p < 0.01 vs. circ‐Mock or sh‐Scb). Figure S4. RBM15 promotes aerobic glycolysis in OS. (A, B) Seahorse tracing curves (A), ECAR and OCR (B) of 143B cells stably transfected with Mock and RBM15, and those treated with glucose (10 mM), o [...]

Paper: PMC9816931
